Source: Rummagene, which extracts columns of genes from supplementary tables. Genes are given as human symbols even where the study used another organism, and not in the table's order.

Genes (23): ACSF2, ADM, AEBP1, CAPN6, CPXM2, DUSP2, FUT1, GBP3, LIN28B, LTBR, NMU, NT5DC2, PCP4, PODN, SERTAD1, SLAMF7, SLC2A12, SOX17, SVIL, TIMP1, TRPV6, VILL, WFIKKN2
Column: 11357_2024_Article_1133.nxml-Table_1-Gene_name

Genes (24): ADGRD1, AURKC, CEP170, CHSY1, GAS6, HAPLN4, KCNG2, KIFAP3, KLK4, MEIS2, NCOR2, NUDT10, PLD6, PPIAL4G, PTPRU, RAB12, RNF157, SBK1, SGTA, STX2, TAF1B, TRIM36, UBE2M, ZBTB7A
Column: 11357_2024_Article_1133.nxml-Table_2-Gene_name

Paper: PMC11493911
